Gene lists read by software from the paper's tables and supplementary files (Rummagene). Names were converted to human gene symbols, whatever the organism studied; row order is not kept.

Genes (37): ARNT ARG1 AZIN1 SAT1 SLC15A1 HIF1A MAT2B SLC2A1 IL1B SLC22A16 GPC1 AMD1 IL4 SLC22A3 SLC22A1 MTAP SLC18B1 MYC PAOX ODC1 ATP13A3 SMOX AZIN2 SLC22A2 AGMAT AOC1 SLC3A2 TNF ATP13A2 MTOR SLC47A1 SRM IL10 SMS CAV1 RACK1 SLC12A8
Column: Table4.docx-0-Gene

Paper: PMC12319057
